Gene lists read by software from the paper's tables and supplementary files (Rummagene). Names were converted to human gene symbols, whatever the organism studied; row order is not kept.

Genes (16): ALDOA, CA1, CA2, CAT, CDH5, FGA, HBA1, HBB, HP, LRG1, ORM1, PRDX2, SOD1, TNC, TPI1, VCL
Column: 12931_2023_2349_MOESM6_ESM.docx-0-Gene
Caption: of upregulated functional groups based on top Pmin value and fold changes (max). Finally, 1**6**  Additional file 6: Table S1. Proteins was generated for the targeted proteomic survey

Paper: PMC10007826
